Paper: PMC12316299
Gene lists read by software from the paper's tables and supplementary files (Rummagene). Names were converted to human gene symbols, whatever the organism studied; row order is not kept.

Column: pone.0328412.s001.csv--gene_symbol; pone.0328412.s001.csv--human_gene_symbol
Genes (536): AATF, ABR, ACIN1, ADD1, AIFM2, AKAP13, AKT1, AKT2, AKT3, AMBRA1, APAF1, APC, APH1A, APH1B, APIP, APP, APPL1, ARHGAP10, ARHGEF1, ARHGEF10, ARHGEF10L, ARHGEF11, ARHGEF12, ARHGEF15, ARHGEF16, ARHGEF17, ARHGEF18, ARHGEF19, ARHGEF2, ARHGEF26, ARHGEF3, ARHGEF33, ARHGEF35, ARHGEF37, ARHGEF38, ARHGEF39, ARHGEF4, ARHGEF40, ARHGEF5, ARHGEF6, ARHGEF7, ARHGEF9, ARL13B, ATG10, ATG101, ATG12, ATG13, ATG14, ATG16L1, ATG3, ATG4A, ATG4B, ATG4C, ATG4D, ATG5, ATG7, ATG9A, ATG9B, ATM, AVEN, BAD, BAK1, BAX, BBC3, BCAP31, BCL2, BCL2L1, BCL2L11, BCL2L14, BCL6, BECN1, BEX3, BID, BIRC2, BIRC3, BIRC5, BMF, BMX, BNIP3L, C1QBP, CAPN1, CAPN2, CAPNS1, CAPNS2, CARD8, CASP1, CASP10, CASP2, CASP3, CASP4, CASP5, CASP6, CASP7, CASP8, CASP9, CAST, CD14, CDC25A, CDC25B, CDC25C, CDC37, CDH1, CDK5, CDK5R1, CDKN2A, CETN1, CFLAR, CFTR, CHM, CHMP2A, CHMP2B, CHMP3, CHMP4A, CHMP4B, CHMP4C, CHMP6, CHMP7, CITED2, CLSPN, CRADD, CREBBP, CSNK2A1, CSNK2A2, CSNK2B, CTNNB1, CTSG, CYCS, DAPK1, DAPK2, DAPK3, DBNL, DCC, DDIT3, DFFA, DFFB, DIABLO, DNM1L, DNMT1, DNMT3A, DNMT3B, DSG1, DSG2, DSG3, DSP, DYNC1H1, DYNC1I1, DYNC1I2, DYNC1LI1, DYNC1LI2, DYNLL1, DYNLL2, E2F1, ECT2, EED, EEF1A1, ELANE, EP300, EPAS1, EZH2, FADD, FAS, FASLG, FGD1, FGD2, FGD3, FGD4, FLOT1, FLOT2, FNTA, FOXO1, FOXO3, FOXO4, FUNDC1, GABARAP, GABARAPL1, GABARAPL2, GAS2, GFAP, GNA13, GOLGA2, GSDMD, GSDME, GSK3A, GSN, GZMB, H1-0, H1-1, H1-2, H1-3, H1-4, H1-5, H2AB1, H2AC14, H2AC20, H2AC4, H2AC6, H2AC7, H2AC8, H2AJ, H2AX, H2AZ1, H2AZ2, H2BC1, H2BC10, H2BC11, H2BC12, H2BC12L, H2BC13, H2BC14, H2BC15, H2BC17, H2BC21, H2BC26, H2BC3, H2BC4, H2BC5, H2BC6, H2BC7, H2BC8, H2BC9, H3-3A, H3-3B, H3C1, H3C10, H3C11, H3C12, H3C13, H3C14, H3C15, H3C2, H3C3, H3C4, H3C6, H3C7, H3C8, H4C1, H4C11, H4C12, H4C13, H4C14, H4C15, H4C2, H4C3, H4C4, H4C5, H4C6, H4C8, H4C9, HBB, HDAC6, HMGB1, HMGB2, HSF1, HSP90AA1, HSP90AB1, HSPA8, IFT88, IGFBP3, IL18, IL1A, IL1B, IRF1, IRF2, ITGB3BP, ITSN1, JUN, KALRN, KPNA1, KPNB1, LAMP2, LAMTOR1, LAMTOR2, LAMTOR3, LAMTOR4, LAMTOR5, LMNA, LMNB1, LY96, MAGED1, MAP1LC3A, MAP1LC3B, MAP1LC3C, MAPK1, MAPK3, MAPK8, MAPT, MCF2, MCF2L, MFN1, MFN2, MLKL, MLST8, MTERF3, MTMR14, MTMR3, MTOR, MVB12A, MVB12B, NBR1, NCSTN, NDRG1, NET1, NFYA, NFYB, NFYC, NGEF, NGF, NGFR, NLRC4, NMT1, OBSCN, OCLN, OGT, OMA1, OPA1, PAK2, PARK7, PCNT, PDCD6IP, PELI1, PERP, PEX5, PGAM5, PIDD1, PIK3C3, PIK3R4, PINK1, PKP1, PLEC, PLEKHG2, PLEKHG5, PLIN2, PLIN3, PMAIP1, POLA1, POLA2, PPP1R13B, PPP3CC, PPP3R1, PRDX1, PRDX2, PRELID1, PRELID3A, PREX1, PRIM1, PRIM2, PRKAA1, PRKAA2, PRKAB1, PRKAB2, PRKAG1, PRKAG2, PRKAG3, PRKCD, PRKCQ, PRKN, PSEN1, PSEN2, PSENEN, PSMA1, PSMA2, PSMA3, PSMA4, PSMA5, PSMA6, PSMA7, PSMA8, PSMB1, PSMB10, PSMB11, PSMB2, PSMB3, PSMB4, PSMB5, PSMB6, PSMB7, PSMB8, PSMB9, PSMC1, PSMC2, PSMC3, PSMC4, PSMC5, PSMC6, PSMD1, PSMD10, PSMD11, PSMD12, PSMD13, PSMD14, PSMD2, PSMD3, PSMD4, PSMD5, PSMD6, PSMD7, PSMD8, PSMD9, PSME1, PSME2, PSME3, PSME4, PSMF1, PTK2, RABGGTA, RABGGTB, RAC1, RASGRF2, RB1CC1, RBBP4, RBBP7, RHEB, RIPK1, RIPK3, RNASE1, RNF213, ROCK1, RPS27A, RPTOR, RRAGA, RRAGB, RRAGC, RRAGD, SATB1, SDCBP, SEM1, SEPTIN4, SFN, SFPQ, SLC38A9, SOD2, SOS1, SOS2, SPTAN1, SQSTM1, SRC, STAT3, STEAP3, STK11, STK24, STK26, STUB1, SUZ12, TFDP1, TFDP2, TIAM1, TIAM2, TICAM1, TICAM2, TJP1, TJP2, TLR3, TLR4, TMEM219, TNFRSF10A, TNFRSF10B, TNFRSF10C, TNFRSF10D, TNFSF10, TOMM20, TOMM22, TOMM40, TOMM5, TOMM6, TOMM7, TOMM70, TP53, TP53AIP1, TP53BP2, TP53I3, TP53INP1, TP63, TP73, TRADD, TRAF2, TRAF6, TRIAP1, TRIM27, TRIO, TSC1, TSC2, TSG101, TUBA1A, TUBA1B, TUBA1C, TUBA3C, TUBA3D, TUBA3E, TUBA4A, TUBA4B, TUBA8, TUBAL3, TUBB1, TUBB2A, TUBB2B, TUBB3, TUBB4A, TUBB4B, TUBB6, TUBB8, TUBB8B, UACA, UBA52, UBAP1, UBB, UBC, UBE2N, UBE2V1, ULK1, UNC5A, UNC5B, USP30, UVRAG, VAV1, VAV2, VAV3, VCP, VDAC1, VIM, VPS28, VPS37A, VPS37B, VPS37C, VPS37D, WDR45, WDR45B, WIPI1, WIPI2, XIAP, YWHAB, YWHAE, YWHAG, YWHAH, YWHAQ, YWHAZ, ZNF420

Column: pone.0328412.s001.csv--ensembl_gene; pone.0328412.s001.csv--human_ensembl_gene
Genes (533): AATF, ABR, ACIN1, ADD1, AIFM2, AKAP13, AKT1, AKT2, AKT3, AMBRA1, APAF1, APC, APH1A, APH1B, APIP, APP, APPL1, ARHGAP10, ARHGEF1, ARHGEF10, ARHGEF10L, ARHGEF11, ARHGEF12, ARHGEF15, ARHGEF16, ARHGEF17, ARHGEF18, ARHGEF19, ARHGEF2, ARHGEF26, ARHGEF3, ARHGEF33, ARHGEF35, ARHGEF37, ARHGEF38, ARHGEF39, ARHGEF4, ARHGEF40, ARHGEF5, ARHGEF6, ARHGEF7, ARHGEF9, ARL13B, ATG10, ATG101, ATG12, ATG13, ATG14, ATG16L1, ATG3, ATG4A, ATG4B, ATG4C, ATG4D, ATG5, ATG7, ATG9A, ATG9B, ATM, AVEN, BAD, BAK1, BAX, BBC3, BCAP31, BCL2, BCL2L1, BCL2L11, BCL2L14, BCL6, BECN1, BEX3, BID, BIRC2, BIRC3, BIRC5, BMF, BMX, BNIP3L, C1QBP, CAPN1, CAPN2, CAPNS1, CAPNS2, CARD8, CASP1, CASP10, CASP2, CASP3, CASP4, CASP5, CASP6, CASP7, CASP8, CASP9, CD14, CDC25A, CDC25B, CDC25C, CDC37, CDH1, CDK5, CDK5R1, CDKN2A, CETN1, CFLAR, CFTR, CHM, CHMP2A, CHMP2B, CHMP3, CHMP4A, CHMP4B, CHMP4C, CHMP6, CHMP7, CITED2, CLSPN, CRADD, CREBBP, CSNK2A1, CSNK2A2, CSNK2B, CTNNB1, CTSG, CYCS, DAPK1, DAPK2, DAPK3, DBNL, DCC, DDIT3, DFFA, DFFB, DIABLO, DNM1L, DNMT1, DNMT3A, DNMT3B, DSG1, DSG2, DSG3, DSP, DYNC1H1, DYNC1I1, DYNC1I2, DYNC1LI1, DYNC1LI2, DYNLL1, DYNLL2, E2F1, ECT2, EED, EEF1A1, ELANE, EP300, EPAS1, EZH2, FADD, FAS, FASLG, FGD1, FGD2, FGD3, FGD4, FLOT1, FLOT2, FNTA, FOXO1, FOXO3, FOXO4, FUNDC1, GABARAP, GABARAPL1, GABARAPL2, GAS2, GFAP, GNA13, GOLGA2, GSDMD, GSDME, GSK3A, GSN, GZMB, H1-0, H1-1, H1-2, H1-3, H1-4, H1-5, H2AB1, H2AC14, H2AC20, H2AC4, H2AC6, H2AC7, H2AC8, H2AJ, H2AX, H2AZ1, H2AZ2, H2BC1, H2BC10, H2BC11, H2BC12, H2BC12L, H2BC13, H2BC14, H2BC15, H2BC17, H2BC21, H2BC26, H2BC3, H2BC4, H2BC5, H2BC6, H2BC7, H2BC8, H2BC9, H3-3A, H3-3B, H3C1, H3C10, H3C11, H3C12, H3C13, H3C14, H3C15, H3C2, H3C3, H3C4, H3C6, H3C7, H3C8, H4C1, H4C11, H4C12, H4C13, H4C14, H4C15, H4C16, H4C2, H4C3, H4C4, H4C5, H4C6, H4C8, H4C9, HBB, HDAC6, HMGB1, HMGB2, HSF1, HSP90AA1, HSP90AB1, HSPA8, IFT88, IGFBP3, IL18, IL1A, IL1B, IRF1, IRF2, ITGB3BP, ITSN1, JUN, KALRN, KPNA1, KPNB1, LAMP2, LAMTOR1, LAMTOR2, LAMTOR3, LAMTOR4, LAMTOR5, LMNA, LMNB1, LY96, MAGED1, MAP1LC3A, MAP1LC3B, MAP1LC3C, MAPK1, MAPK3, MAPK8, MAPT, MCF2, MCF2L, MFN1, MFN2, MLKL, MLST8, MTERF3, MTMR14, MTMR3, MTOR, MVB12A, MVB12B, NBR1, NCSTN, NDRG1, NET1, NFYA, NFYB, NFYC, NGEF, NGF, NGFR, NLRC4, NMT1, OBSCN, OCLN, OGT, OMA1, OPA1, PAK2, PARK7, PCNT, PDCD6IP, PELI1, PERP, PEX5, PGAM5, PIDD1, PIK3C3, PIK3R4, PINK1, PKP1, PLEC, PLEKHG2, PLEKHG5, PLIN2, PLIN3, PMAIP1, POLA1, POLA2, PPP1R13B, PPP3CC, PPP3R1, PRDX1, PRDX2, PRELID1, PRELID3A, PREX1, PRIM1, PRIM2, PRKAA1, PRKAA2, PRKAB1, PRKAB2, PRKAG1, PRKAG2, PRKAG3, PRKCD, PRKCQ, PRKN, PSEN1, PSEN2, PSENEN, PSMA1, PSMA2, PSMA3, PSMA4, PSMA5, PSMA6, PSMA7, PSMA8, PSMB1, PSMB10, PSMB11, PSMB2, PSMB4, PSMB5, PSMB6, PSMB7, PSMB8, PSMC1, PSMC2, PSMC3, PSMC4, PSMC5, PSMC6, PSMD1, PSMD10, PSMD11, PSMD12, PSMD13, PSMD14, PSMD2, PSMD3, PSMD4, PSMD5, PSMD6, PSMD7, PSMD8, PSMD9, PSME1, PSME2, PSME3, PSME4, PSMF1, PTK2, RABGGTA, RABGGTB, RAC1, RASGRF2, RB1CC1, RBBP4, RBBP7, RHEB, RIPK1, RIPK3, RNASE1, RNF213, ROCK1, RPS27A, RPTOR, RRAGA, RRAGB, RRAGC, RRAGD, SATB1, SDCBP, SEM1, SEPTIN4, SFN, SFPQ, SLC38A9, SOS1, SOS2, SPTAN1, SQSTM1, SRC, STAT3, STEAP3, STK11, STK24, STK26, STUB1, SUZ12, TFDP1, TFDP2, TIAM1, TIAM2, TICAM1, TICAM2, TJP1, TJP2, TLR3, TLR4, TMEM219, TNFRSF10A, TNFRSF10B, TNFRSF10C, TNFRSF10D, TNFSF10, TOMM20, TOMM22, TOMM40, TOMM5, TOMM6, TOMM7, TOMM70, TP53, TP53AIP1, TP53BP2, TP53I3, TP53INP1, TP63, TP73, TRADD, TRAF2, TRAF6, TRIAP1, TRIM27, TRIO, TSC1, TSC2, TSG101, TUBA1A, TUBA1B, TUBA1C, TUBA3C, TUBA3D, TUBA3E, TUBA4A, TUBA4B, TUBA8, TUBAL3, TUBB1, TUBB2A, TUBB2B, TUBB3, TUBB4A, TUBB4B, TUBB6, TUBB8, TUBB8B, UACA, UBA52, UBAP1, UBB, UBC, UBE2N, UBE2V1, ULK1, UNC5A, UNC5B, USP30, UVRAG, VAV1, VAV2, VAV3, VCP, VDAC1, VIM, VPS28, VPS37A, VPS37B, VPS37C, VPS37D, WDR45, WDR45B, WIPI1, WIPI2, XIAP, YWHAB, YWHAE, YWHAG, YWHAH, YWHAQ, YWHAZ, ZNF420

Column: pone.0328412.s002.csv--Unnamed_0
Genes (450): AATF, ABR, ACIN1, ADD1, AIFM2, AKAP13, AKT1, AKT2, AKT3, AMBRA1, APAF1, APC, APH1A, APH1B, APIP, APP, APPL1, ARHGAP10, ARHGEF1, ARHGEF10, ARHGEF10L, ARHGEF11, ARHGEF12, ARHGEF16, ARHGEF17, ARHGEF18, ARHGEF19, ARHGEF2, ARHGEF26, ARHGEF3, ARHGEF33, ARHGEF35, ARHGEF37, ARHGEF38, ARHGEF39, ARHGEF4, ARHGEF40, ARHGEF5, ARHGEF6, ARHGEF7, ARHGEF9, ARL13B, ATG10, ATG101, ATG12, ATG13, ATG14, ATG16L1, ATG3, ATG4A, ATG4B, ATG4C, ATG4D, ATG5, ATG7, ATG9A, ATG9B, ATM, AVEN, BAD, BAK1, BAX, BBC3, BCAP31, BCL2, BCL2L1, BCL2L11, BCL6, BECN1, BEX3, BID, BIRC2, BIRC3, BIRC5, BMF, BMX, BNIP3L, C1QBP, CAPN1, CAPN2, CAPNS1, CAPNS2, CARD8, CASP1, CASP10, CASP2, CASP3, CASP4, CASP6, CASP7, CASP8, CASP9, CAST, CD14, CDC25A, CDC25B, CDC25C, CDC37, CDH1, CDK5, CDK5R1, CDKN2A, CFLAR, CHM, CHMP2A, CHMP2B, CHMP3, CHMP4A, CHMP4B, CHMP4C, CHMP6, CHMP7, CITED2, CLSPN, CRADD, CREBBP, CSNK2A1, CSNK2A2, CSNK2B, CTNNB1, CTSG, CYCS, DAPK1, DAPK2, DAPK3, DBNL, DDIT3, DFFA, DFFB, DIABLO, DNM1L, DNMT1, DNMT3A, DNMT3B, DSG1, DSG2, DSP, DYNC1H1, DYNC1I1, DYNC1I2, DYNC1LI1, DYNC1LI2, DYNLL1, DYNLL2, E2F1, ECT2, EED, EEF1A1, ELANE, EP300, EPAS1, EZH2, FADD, FAS, FGD1, FGD2, FGD3, FGD4, FLOT1, FLOT2, FNTA, FOXO1, FOXO3, FOXO4, FUNDC1, GABARAP, GABARAPL1, GABARAPL2, GAS2, GFAP, GNA13, GOLGA2, GSDMD, GSK3A, GSN, GZMB, HBB, HDAC6, HMGB1, HMGB2, HSF1, HSP90AA1, HSP90AB1, HSPA8, IFT88, IGFBP3, IL18, IL1A, IL1B, IRF1, IRF2, ITGB3BP, ITSN1, JUN, KALRN, KPNA1, KPNB1, LAMP2, LAMTOR1, LAMTOR2, LAMTOR3, LAMTOR4, LAMTOR5, LMNA, LMNB1, LY96, MAGED1, MAP1LC3A, MAP1LC3B, MAPK1, MAPK3, MAPK8, MAPT, MCF2, MCF2L, MFN1, MFN2, MLKL, MLST8, MTERF3, MTMR14, MTMR3, MTOR, MVB12A, MVB12B, NBR1, NCSTN, NDRG1, NET1, NFYA, NFYB, NFYC, NGFR, NLRC4, NMT1, OBSCN, OCLN, OGT, OMA1, OPA1, PAK2, PARK7, PCNT, PDCD6IP, PELI1, PERP, PEX5, PGAM5, PIDD1, PIK3C3, PIK3R4, PINK1, PKP1, PLEC, PLEKHG2, PLEKHG5, PLIN2, PLIN3, PMAIP1, POLA1, POLA2, PPP1R13B, PPP3CC, PPP3R1, PRDX1, PRDX2, PRELID1, PRELID3A, PREX1, PRIM1, PRIM2, PRKAA1, PRKAB1, PRKAB2, PRKAG1, PRKAG2, PRKCD, PRKCQ, PSEN1, PSEN2, PSENEN, PSMA1, PSMA2, PSMA3, PSMA4, PSMA5, PSMA6, PSMA7, PSMB1, PSMB10, PSMB2, PSMB3, PSMB4, PSMB5, PSMB6, PSMB7, PSMB8, PSMB9, PSMC1, PSMC2, PSMC3, PSMC4, PSMC5, PSMC6, PSMD1, PSMD10, PSMD11, PSMD12, PSMD13, PSMD14, PSMD2, PSMD3, PSMD4, PSMD5, PSMD6, PSMD7, PSMD8, PSMD9, PSME1, PSME2, PSME3, PSME4, PSMF1, PTK2, RABGGTA, RABGGTB, RAC1, RASGRF2, RB1CC1, RBBP4, RBBP7, RHEB, RIPK1, RIPK3, RNASE1, RNF213, ROCK1, RPS27A, RPTOR, RRAGA, RRAGB, RRAGC, RRAGD, SATB1, SDCBP, SEM1, SFN, SFPQ, SLC38A9, SOD2, SOS1, SOS2, SPTAN1, SQSTM1, SRC, STAT3, STEAP3, STK11, STK24, STK26, STUB1, SUZ12, TFDP1, TFDP2, TIAM1, TIAM2, TICAM1, TICAM2, TJP1, TJP2, TLR3, TLR4, TMEM219, TNFRSF10A, TNFRSF10B, TNFRSF10C, TNFRSF10D, TNFSF10, TOMM20, TOMM22, TOMM40, TOMM5, TOMM7, TOMM70, TP53, TP53BP2, TP53I3, TP53INP1, TP63, TP73, TRADD, TRAF2, TRAF6, TRIAP1, TRIM27, TRIO, TSC1, TSC2, TSG101, TUBA1A, TUBA1B, TUBA1C, TUBA3C, TUBA3D, TUBA3E, TUBA4A, TUBA4B, TUBA8, TUBAL3, TUBB1, TUBB2A, TUBB2B, TUBB3, TUBB4A, TUBB4B, TUBB6, UACA, UBA52, UBAP1, UBB, UBC, UBE2N, UBE2V1, ULK1, UNC5B, USP30, UVRAG, VAV1, VAV2, VAV3, VCP, VDAC1, VIM, VPS28, VPS37A, VPS37B, VPS37C, VPS37D, WDR45, WDR45B, WIPI1, WIPI2, XIAP, YWHAB, YWHAE, YWHAG, YWHAH, YWHAQ, YWHAZ, ZNF420
